Source: Rummagene, which extracts columns of genes from supplementary tables. Genes are given as human symbols even where the study used another organism, and not in the table's order.

Genes (8): F2, F7, F10, F8, ATP5PF, F9, F3, F5
Column: bmjopen-15-12.nxml-Table_2-Title_of_review_findings

Genes (19): RPS23, RPS17, RPS16, RPS20, RPS28, RPS24, RPS25, RPS21, RPS5, RPS18, RPS13, RPS26, RPS27, HTR1E, PSMD1, RPS29, RPS15, FAU, RPS19
Column: bmjopen-15-12-s002.docx-4-

Paper: PMC12684122
